Gene lists read by software from the paper's tables and supplementary files (Rummagene). Names were converted to human gene symbols, whatever the organism studied; row order is not kept.

Genes (20): CUL3, RCOR1, XYLT1, CYRIA, CHKA, CDH4, SMYD3, ZFR2, ACSL6, STARD8, ADK, TGFBR3, CCDC6, RBM47, ABLIM2, SMIM13, EPHB1, DPF3, HMGA2, VAPA
Column: aaw7908_Table_S2A_to_S2N.xls-S2B-Unnamed_1
Caption: Table S2A

Genes (9): CHKA, ABLIM2, RCOR1, CDH4, SMIM13, DPF3, ACSL6, TGFBR3, CUL3
Column: aaw7908_Table_S2A_to_S2N.xls-S2B-Unnamed_2
Caption: Table S2A

Genes (7): DPF3, VAPA, CYRIA, XYLT1, ABLIM2, EPHB1, SMYD3
Column: aaw7908_Table_S2A_to_S2N.xls-S2B-Unnamed_3
Caption: Table S2A

Genes (77): NR3C1, GLIS3, OPCML, BBX, HECW2, PTPRG, TMCC1, MXRA7, SVIL, CYFIP2, ABTB2, PTGFRN, FSTL1, ROBO2, DOCK4, ADGRA2, ACSS3, STARD13, ZBTB20, LMO7, PXDN, TSPAN5, SOX6, ADGRG6, ARHGAP18, BNC2, CHN2, CLDN11, BASP1, APBA1, ZFTRAF1, GIT1, VGLL4, CDH2, KSR1, TGFBI, NFIB, IL1R1, SNCAIP, CORO7, FRMD4B, TBC1D16, SGCD, KALRN, PRKCE, PELI2, ANKRD44, ANKS1A, ANXA2, IGFBP7, ANK2, SH3D19, KIF13B, FNDC3B, PCDH9, CDC42BPB, ATP10D, SNTB1, SH3PXD2A, LHFPL2, TRAK1, PTPRD, PLEC, NTN1, SEMA5A, FHIP1A, RPS6KA2, CBLB, SND1, LYST, HIVEP2, WWC3, PRKD1, COL5A2, ROBO1, TMEM64, SNTG1
Column: aaw7908_Table_S2A_to_S2N.xls-S2B-Unnamed_9
Caption: Table S2A

Genes (35): PXDN, ATP10D, WWC3, SOX6, COL5A2, ANKRD44, SNTB1, HECW2, ADGRG6, BNC2, GLIS3, FNDC3B, PRKCE, ADGRA2, KIF13B, FHIP1A, ROBO2, TSPAN5, PTGFRN, PTPRD, ANK2, HIVEP2, SEMA5A, LMO7, BBX, IGFBP7, CHN2, NFIB, FRMD4B, SH3D19, RPS6KA2, STARD13, TGFBI, NR3C1, CYFIP2
Column: aaw7908_Table_S2A_to_S2N.xls-S2B-Unnamed_10
Caption: Table S2A

Genes (30): MXRA7, GLIS3, HECW2, PXDN, OPCML, PTPRG, BBX, KALRN, TMCC1, TBC1D16, SVIL, TRAK1, PTPRD, ANXA2, ANK2, SH3PXD2A, ANKRD44, STARD13, RPS6KA2, BASP1, LHFPL2, ROBO1, CBLB, SEMA5A, PCDH9, TGFBI, PRKCE, KSR1, TSPAN5, VGLL4
Column: aaw7908_Table_S2A_to_S2N.xls-S2B-Unnamed_11
Caption: Table S2A

Genes (27): TBC1D16, TGFBI, OPCML, ANK2, ANXA2, KALRN, CBLB, TSPAN5, PTPRD, BBX, RPS6KA2, FNDC3B, LHFPL2, PCDH9, KSR1, PRKCE, ROBO1, STARD13, SEMA5A, VGLL4, GLIS3, HECW2, SVIL, ANKRD44, BASP1, NTN1, PXDN
Column: aaw7908_Table_S2A_to_S2N.xls-S2B-Unnamed_12
Caption: Table S2A

Genes (18): NARS2, HYDIN, FBLN7, TSPAN3, EPHB1, SHANK1, CHKA, CHAMP1, CACYBP, FRMPD2, IL4R, CUL3, TXNL4A, ACSL6, UBE2B, CCDC6, AOX1, FSD1L
Column: aaw7908_Table_S2A_to_S2N.xls-S2C_S2D-Unnamed_1
Caption: Table S2A

Genes (8): HYDIN, CHKA, AOX1, CUL3, ACSL6, TSPAN3, NARS2, CHAMP1
Column: aaw7908_Table_S2A_to_S2N.xls-S2C_S2D-Unnamed_2
Caption: Table S2A

Genes (67): CALCRL, STARD13, CEP68, SH3BP5, NOL4, PALM2AKAP2, LYST, KSR1, CYFIP2, KLF7, IGFBP7, CBLB, NCOA7, ST6GALNAC3, CTH, PTPRZ1, PLEC, C1orf198, CDH2, CLDN11, ACSS3, SOX6, TNKS, APBA1, STAM2, DOCK4, SNCAIP, ANXA2, EPSTI1, CDC42BPB, ZMYND11, ASS1, TSC22D2, ADGRA2, NCOA1, PTGFRN, HIP1R, JDP2, GIT2, FHIP1A, WBP1L, TBX15, TGFBI, LUM, ATP10D, CRYBG3, WWC3, PLEKHA2, PDGFD, COL5A2, SH3D19, GAB1, ANKRD44, TMCC1, ANTXR2, GOSR2, PXDN, TP53I13, ADGRG6, IL1R1, ANXA3, SORL1, QKI, FN1, GAREM1, POSTN, AACS
Column: aaw7908_Table_S2A_to_S2N.xls-S2C_S2D-Unnamed_9
Caption: Table S2A

Genes (31): KLF7, TGFBI, CYFIP2, LUM, ATP10D, PLEKHA2, POSTN, FHIP1A, CEP68, ASS1, PALM2AKAP2, ANTXR2, SOX6, PXDN, FN1, NCOA7, NCOA1, STARD13, TNKS, GAREM1, PTGFRN, ADGRG6, ANKRD44, SH3D19, GIT2, ADGRA2, JDP2, STAM2, WWC3, COL5A2, IGFBP7
Column: aaw7908_Table_S2A_to_S2N.xls-S2C_S2D-Unnamed_10
Caption: Table S2A

Genes (20): CBLB, AACS, FN1, PXDN, NCOA7, ANXA2, KLF7, ZMYND11, TSC22D2, ST6GALNAC3, PALM2AKAP2, CEP68, STARD13, QKI, KSR1, ANKRD44, TMCC1, WBP1L, SH3BP5, TGFBI
Column: aaw7908_Table_S2A_to_S2N.xls-S2C_S2D-Unnamed_11
Caption: Table S2A

Genes (18): TGFBI, ST6GALNAC3, ANXA2, C1orf198, TSC22D2, PALM2AKAP2, CBLB, ANXA3, QKI, PDGFD, STARD13, STAM2, KLF7, FN1, ANKRD44, ZMYND11, KSR1, PXDN
Column: aaw7908_Table_S2A_to_S2N.xls-S2C_S2D-Unnamed_12
Caption: Table S2A

Genes (47): ETS2, NACA, HNRNPA2B1, SH3BP1, ATP1A3, C16orf96, KNL1, VAPA, TMA7, MACROH2A1, SNRPG, RHOU, ITGA10, HMGN1, LYNX1, OBSL1, STK10, NDC80, PRRT4, EPHA2, ATAD5, CRYBG2, GLB1L3, KANK3, PRKAB1, FSD1L, DDX25, DUT, SLC35G1, CHAMP1, TFAM, CBX6, MUC12, SMC6, CIPC, SAC3D1, LRRC58, STARD8, NUP210, SLCO4A1, VPS26B, ZIK1, TXNL4A, PLCXD1, SARNP, CHRAC1, KCNIP1
Column: aaw7908_Table_S2A_to_S2N.xls-S2E_S2F-Unnamed_1
Caption: Table S2A

Genes (15): PRRT4, CHAMP1, CRYBG2, MUC12, CBX6, SLCO4A1, ATP1A3, MACROH2A1, EPHA2, KCNIP1, PLCXD1, GLB1L3, TFAM, SAC3D1, SNRPG
Column: aaw7908_Table_S2A_to_S2N.xls-S2E_S2F-Unnamed_2
Caption: Table S2A

Genes (10): KCNIP1, VAPA, SH3BP1, MACROH2A1, NUP210, PRKAB1, DDX25, EPHA2, STK10, ETS2
Column: aaw7908_Table_S2A_to_S2N.xls-S2E_S2F-Unnamed_3
Caption: Table S2A

Genes (5): VAPA, LYNX1, RHOU, KCNIP1, ETS2
Column: aaw7908_Table_S2A_to_S2N.xls-S2E_S2F-Unnamed_5
Caption: Table S2A

Genes (75): NAGLU, AP2A1, DOCK6, ADGRA2, OSR1, BMP2K, PLEC, FRY, RAB11FIP1, LYST, CLCN5, DOCK4, TP53I13, LIMK1, TTC29, WBP1, PTPN13, ABL1, FAT3, PTEN, SHROOM2, DNAJC14, HIVEP2, KALRN, IGSF10, BNC2, ABTB2, SH3D19, SCARB2, SLITRK6, FAM174B, ARHGEF18, TEX15, MXRA7, POSTN, PKHD1, KSR1, ANTXR2, PTPRZ1, LOXL3, MFAP4, LUM, FAM47E-STBD1, ATP10D, HIP1R, SLC12A7, VCAN, CBX4, PLCD1, ADAM28, FSTL1, GIT1, PCBP4, ITPR1, ANKS1A, GCNT4, TRAFD1, ZSWIM8, TBC1D24, CORO7, KIF13B, HECTD3, RPS6KA2, RC3H2, GPNMB, JDP2, COCH, TACC1, THSD7A, ZFTRAF1, KREMEN1, ZNF106, PSKH1, ASXL3, FREM1
Column: aaw7908_Table_S2A_to_S2N.xls-S2E_S2F-Unnamed_9
Caption: Table S2A

Genes (26): DOCK6, ZNF106, HIVEP2, JDP2, KIF13B, PKHD1, THSD7A, PTPN13, ADGRA2, ARHGEF18, LUM, TACC1, ASXL3, SHROOM2, RPS6KA2, BNC2, MFAP4, ATP10D, HECTD3, CLCN5, COCH, BMP2K, KREMEN1, POSTN, ANTXR2, SH3D19
Column: aaw7908_Table_S2A_to_S2N.xls-S2E_S2F-Unnamed_10
Caption: Table S2A

Genes (15): FREM1, TTC29, FAM174B, KALRN, CBX4, TACC1, NAGLU, PKHD1, KSR1, THSD7A, MXRA7, RAB11FIP1, RPS6KA2, KREMEN1, ABL1
Column: aaw7908_Table_S2A_to_S2N.xls-S2E_S2F-Unnamed_11
Caption: Table S2A

Genes (13): TACC1, PTPN13, KREMEN1, NAGLU, KSR1, FREM1, TTC29, KALRN, RPS6KA2, RAB11FIP1, THSD7A, SLITRK6, PKHD1
Column: aaw7908_Table_S2A_to_S2N.xls-S2E_S2F-Unnamed_12
Caption: Table S2A

Genes (16): ADGRL4, RPRD1B, TAF1B, SH3BP1, HMGN5, PTPN11, MYO3A, SLC6A6, DUT, RGS3, TRIQK, ARFGAP1, FRMD3, MSH6, SRPK2, SCML4
Column: aaw7908_Table_S2A_to_S2N.xls-S2G_S2H-Unnamed_1
Caption: Table S2A

Genes (5): PTPN11, TRIQK, RPRD1B, TAF1B, SRPK2
Column: aaw7908_Table_S2A_to_S2N.xls-S2G_S2H-Unnamed_2
Caption: Table S2A

Genes (8): SCML4, TAF1B, TRIQK, SH3BP1, FRMD3, SLC6A6, RGS3, RPRD1B
Column: aaw7908_Table_S2A_to_S2N.xls-S2G_S2H-Unnamed_3
Caption: Table S2A

Genes (16): FERMT2, ARSJ, DST, RNH1, TGFBR2, COLGALT2, DOCK11, SFRP1, EFEMP1, COL12A1, PAPPA, TGFB2, DDR2, SEC24D, AMMECR1, NR1H2
Column: aaw7908_Table_S2A_to_S2N.xls-S2G_S2H-Unnamed_10
Caption: Table S2A

Genes (8): TGFB2, BCL2L11, COL12A1, TGFBR2, SFRP1, DST, PXDC1, STOX2
Column: aaw7908_Table_S2A_to_S2N.xls-S2G_S2H-Unnamed_11
Caption: Table S2A

Genes (7): TGFBR2, DST, PXDC1, COL12A1, BCL2L11, TGFB2, STOX2
Column: aaw7908_Table_S2A_to_S2N.xls-S2G_S2H-Unnamed_12
Caption: Table S2A

Genes (56): PI4K2B, SAC3D1, KCNK5, ZNF22, SH3BP1, KCNK10, BBS2, TFDP1, ZNF442, SUMO3, TSPOAP1, COPS9, FEM1A, ZNF544, KNL1, RAMAC, RPL11, OLFM1, SPTSSA, MFN2, RWDD4, HGD, NKAIN4, PLVAP, TAF1B, SCML4, HMGN5, EMILIN1, CDK10, RGS3, ZIK1, DNAAF3, ACE, C1orf35, FLVCR1, DISP1, STMN3, ADGRL4, GRAMD1C, FRMD3, TNNI3, MYEF2, RBM10, ARFIP1, DTYMK, TMC8, PYURF, ARFGAP1, C16orf96, SLC25A17, SLC37A4, PIGY, NABP2, CLEC2L, FMR1, SPOCD1
Column: aaw7908_Table_S2A_to_S2N.xls-S2I_S2J-Unnamed_1
Caption: Table S2A

Genes (22): MFN2, PYURF, KCNK10, SLC37A4, OLFM1, NKAIN4, RWDD4, STMN3, TAF1B, TSPOAP1, TNNI3, TFDP1, SPTSSA, ACE, PIGY, DISP1, NABP2, PLVAP, TMC8, FLVCR1, ARFIP1, SAC3D1
Column: aaw7908_Table_S2A_to_S2N.xls-S2I_S2J-Unnamed_2
Caption: Table S2A

Genes (12): DTYMK, PLVAP, CLEC2L, TAF1B, FRMD3, SH3BP1, SPTSSA, RGS3, SCML4, ZNF22, TFDP1, OLFM1
Column: aaw7908_Table_S2A_to_S2N.xls-S2I_S2J-Unnamed_3
Caption: Table S2A

Genes (5): SPTSSA, FEM1A, DTYMK, PLVAP, OLFM1
Column: aaw7908_Table_S2A_to_S2N.xls-S2I_S2J-Unnamed_4
Caption: Table S2A

Genes (72): SV2A, GFPT2, GREB1L, NEDD8-MDP1, TSKU, ANKRD52, CD109, DAB2, CIC, RPS6KC1, TRABD2A, SHOC2, LYST, HTRA1, SLC38A10, GPRIN3, EFEMP1, AHR, PAPPA, B3GALT2, COPA, SHROOM2, SUSD1, PSMB8, ADAM28, MMP11, COL12A1, LAYN, WWC2, HPS3, SULF2, MARF1, VCAN, ARID5B, PTPN14, ARSJ, PMEL, SPRYD3, FAM114A1, SEC24D, FAP, COL13A1, GJA1, PXDC1, FBXL3, PKHD1, CLGN, SPAG9, RAB11FIP1, PTPRB, GPM6B, SIRT7, ZNF106, SLC33A1, EDN3, RNH1, COL11A1, ZHX1, IRF2, PCBP4, PARP14, DDR2, CNN2, HECW1, CD36, CGNL1, COL6A3, TGFBR2, PPP1R37, SAMD9L, DST, DDX60L
Column: aaw7908_Table_S2A_to_S2N.xls-S2I_S2J-Unnamed_9
Caption: Table S2A

Genes (29): SAMD9L, TGFBR2, ANKRD52, ARID5B, CD36, DAB2, COL11A1, EFEMP1, GPRIN3, COL13A1, ARSJ, CD109, PKHD1, PSMB8, SLC38A10, RNH1, SEC24D, FAM114A1, COL12A1, FBXL3, PPP1R37, PAPPA, TRABD2A, ZNF106, SULF2, HTRA1, DDR2, DST, SHROOM2
Column: aaw7908_Table_S2A_to_S2N.xls-S2I_S2J-Unnamed_10
Caption: Table S2A

Genes (16): GJA1, RAB11FIP1, TGFBR2, PKHD1, COL6A3, CD36, SULF2, PXDC1, TRABD2A, TSKU, B3GALT2, DST, SPAG9, CGNL1, IRF2, COL12A1
Column: aaw7908_Table_S2A_to_S2N.xls-S2I_S2J-Unnamed_11
Caption: Table S2A

Genes (12): PXDC1, GJA1, SLC38A10, DST, CD36, TGFBR2, ARID5B, COL12A1, B3GALT2, RAB11FIP1, IRF2, PKHD1
Column: aaw7908_Table_S2A_to_S2N.xls-S2I_S2J-Unnamed_12
Caption: Table S2A

Genes (5): COL6A3, RAB11FIP1, PXDC1, ARID5B, COL12A1
Column: aaw7908_Table_S2A_to_S2N.xls-S2I_S2J-Unnamed_13
Caption: Table S2A

Genes (34): VDAC1, DUT, ACOT13, FAM131B, ACOT11, GNG4, WDR17, HMGA2, PDYN, HMGN1, UBXN10, METAP2, NUFIP1, PLXNA4, UBE2B, DDC, RFC2, PLA2G3, KIF22, HSPD1, GRHL3, VMA21, NUDT15, FAF1, VPS26B, ARFGAP1, STK10, TBC1D9, SNRPD1, ATP1A3, CTNNBL1, KCNK10, FMR1, RRN3
Column: aaw7908_Table_S2A_to_S2N.xls-S2K_S2L-Unnamed_1
Caption: Table S2A

Genes (13): FAM131B, METAP2, NUFIP1, PLA2G3, PDYN, UBXN10, ACOT11, NUDT15, RRN3, ATP1A3, VDAC1, GRHL3, KCNK10
Column: aaw7908_Table_S2A_to_S2N.xls-S2K_S2L-Unnamed_2
Caption: Table S2A

Genes (6): PLA2G3, PLXNA4, GRHL3, STK10, DDC, ACOT11
Column: aaw7908_Table_S2A_to_S2N.xls-S2K_S2L-Unnamed_3
Caption: Table S2A

Genes (51): SEC24A, MMP11, SIRT7, OPCML, LATS2, SEMA6A, TBC1D24, TBC1D23, SGCD, SFRP1, ARSJ, CBX4, LYST, CARD19, SEC24D, ROBO1, SCARB2, PIK3C3, RNH1, DLGAP1, GPNMB, OSR1, ADGRD1, ADAM28, SLC67A2, ERBB4, MYBPC1, ALDH1L2, EPS15, PDE7B, SHC4, PLCD1, COL6A3, PTEN, FBXO10, CDC23, NOL4, ANKRD50, NR2F2, DNAJC3, NR1H2, FBXL3, AHR, GOLGA1, RFTN2, FAT4, NAGLU, ASB11, COL11A1, CEP68, BCL2L11
Column: aaw7908_Table_S2A_to_S2N.xls-S2K_S2L-Unnamed_9
Caption: Table S2A

Genes (16): DLGAP1, CEP68, ARSJ, FBXL3, FBXO10, COL11A1, PIK3C3, RNH1, SFRP1, NR1H2, ALDH1L2, EPS15, SEMA6A, SEC24D, ASB11, FAT4
Column: aaw7908_Table_S2A_to_S2N.xls-S2K_S2L-Unnamed_10
Caption: Table S2A

Genes (14): NR2F2, SFRP1, COL6A3, OPCML, SHC4, SEMA6A, CEP68, NAGLU, DNAJC3, CBX4, ROBO1, ANKRD50, DLGAP1, BCL2L11
Column: aaw7908_Table_S2A_to_S2N.xls-S2K_S2L-Unnamed_11
Caption: Table S2A

Genes (8): SEMA6A, BCL2L11, NR2F2, ROBO1, ANKRD50, NAGLU, OPCML, DLGAP1
Column: aaw7908_Table_S2A_to_S2N.xls-S2K_S2L-Unnamed_12
Caption: Table S2A

Genes (22): HYAL3, PELI1, SLC25A17, FBXO41, SNAP23, CACNA2D1, CTNNBL1, CCT7, PPM1E, MIB1, ACE, VAPA, SNRPD1, TSPOAP1, HMGN2, RPS6KA1, ATP1A3, PRKAR2B, NUP37, CKMT1B, SF3A3, BCL2
Column: aaw7908_Table_S2A_to_S2N.xls-S2M_S2N-Unnamed_1
Caption: Table S2A

Genes (8): ATP1A3, CKMT1B, MIB1, TSPOAP1, RPS6KA1, ACE, PELI1, HMGN2
Column: aaw7908_Table_S2A_to_S2N.xls-S2M_S2N-Unnamed_2
Caption: Table S2A

Genes (28): ZBTB20, PCDH9, ROBO2, MAP1A, SHOC2, TBC1D23, PTPRD, PLXDC2, VPS39, SLC35B1, ZNF106, IL6ST, DLGAP1, LYST, ERBB4, DNAJC3, EPSTI1, ANXA2, SEC24D, GPX8, ANK2, PCBP4, GNAI2, ARSJ, FERMT2, ZEB2, HIVEP2, GREB1L
Column: aaw7908_Table_S2A_to_S2N.xls-S2M_S2N-Unnamed_9
Caption: Table S2A

Genes (11): SEC24D, IL6ST, PTPRD, HIVEP2, DLGAP1, ANK2, ZNF106, ARSJ, ZEB2, ROBO2, FERMT2
Column: aaw7908_Table_S2A_to_S2N.xls-S2M_S2N-Unnamed_10
Caption: Table S2A

Genes (8): ANXA2, DNAJC3, SLC35B1, DLGAP1, ZEB2, ANK2, PCDH9, PTPRD
Column: aaw7908_Table_S2A_to_S2N.xls-S2M_S2N-Unnamed_11
Caption: Table S2A

Genes (6): PCDH9, ANK2, ANXA2, ZEB2, DLGAP1, PTPRD
Column: aaw7908_Table_S2A_to_S2N.xls-S2M_S2N-Unnamed_12
Caption: Table S2A

Paper: PMC6892627 (part 4 of 4)
